Paper: PMC11325380
Gene lists read by software from the paper's tables and supplementary files (Rummagene). Names were converted to human gene symbols, whatever the organism studied; row order is not kept.

Column: mmc2.xls-Table_S1-Unnamed_1
Genes (33): ACTA2, CCL5, CD163, CD19, CD1C, CD3E, CD40LG, CD68, CD79A, CD8A, CDH1, CLEC4C, CLEC9A, CPA3, EPCAM, FCER1A, FOXP3, GATA2, IL3RA, IL7R, JCHAIN, KIT, KLRB1, KLRD1, KRT19, KRT7, LILRA4, MS4A1, NCR1, NKG7, PECAM1, PTPRC, VWF

Column: mmc2.xls-Table_S5-Table_S5_The_primers_sequences_used_in_this_study
Genes (11): ALOX5, BIRC2, CSF2RB, CTSL, HLA-DPB1, HNRNPA2B1, NUCLEOLIN, NUPR1, OLR1, PTPN6, TNFSF12

Column: mmc2.xls-Table_S6-TableS6_The_1555_M2_TAM_marker_genes_according_to_scRNA-seq
Genes (1526): A2M, AAK1, ABCA1, ABCG1, ABHD12, ABHD17A, ABHD2, ABHD5, ABI1, ABI3, ABL2, ABR, ACAA1, ACAP1, ACAP2, ACER3, ACOT9, ACP2, ACP5, ACSL1, ACSL3, ACSL4, ACTB, ACTG1, ACTN1, ACTN4, ACTR2, ACTR3, ADA2, ADAM10, ADAM17, ADAM9, ADAMTSL4, ADAP2, ADCY7, ADIPOR1, ADPGK, AGPAT2, AGPS, AGTRAP, AHCYL1, AHR, AHSA1, AIF1, AKAP13, AKAP9, AKIRIN1, AKNA, AKR1A1, AKR1B1, ALCAM, ALDH1A1, ALDH2, ALOX5, ALOX5AP, AMD1, ANAPC16, ANKRD11, ANKRD12, ANKRD28, ANKRD37, ANKRD44, ANP32E, ANPEP, ANXA1, ANXA11, ANXA2, ANXA4, ANXA5, ANXA6, AP1B1, AP1S2, AP2A2, AP2M1, AP2S1, APEX1, APH1A, APLP2, APOBEC3G, APOC1, APOE, APP, APPL1, AQP9, ARF3, ARGLU1, ARHGAP18, ARHGDIA, ARHGEF1, ARID1B, ARID4B, ARID5B, ARL4C, ARL6IP1, ARL8A, ARL8B, ARLN, ARPC1B, ARPC2, ARPC3, ARPC4, ARPC5, ARPC5L, ARRB2, ARRDC4, ASAH1, ASAP1, ASH1L, ASPH, ATF3, ATF4, ATF5, ATF6, ATF7IP, ATG3, ATM, ATOX1, ATP13A3, ATP1B1, ATP1B3, ATP2A2, ATP2B1, ATP2C1, ATP5F1B, ATP5F1E, ATP5MC3, ATP5ME, ATP5MF, ATP5MJ, ATP5MK, ATP5PB, ATP5PD, ATP5PF, ATP6AP1, ATP6AP2, ATP6V0A1, ATP6V0B, ATP6V0D1, ATP6V0E1, ATP6V1A, ATP6V1B2, ATP6V1C1, ATP6V1E1, ATP6V1F, ATP6V1G1, ATRX, AXL, AZI2, B3GNT5, BACH1, BASP1, BATF, BAZ2B, BBX, BCAP31, BCAS2, BCAT1, BCKDK, BCL2A1, BCLAF1, BDP1, BEX4, BHLHE41, BID, BIRC2, BIRC3, BLOC1S1, BLOC1S6, BLVRA, BLVRB, BMP2K, BNIP2, BNIP3L, BPNT2, BPTF, BRD2, BRI3, BSG, BTF3, BTF3L4, BTG1, BTG2, BTG3, BTK, BTN3A2, BUB3, C12orf57, C1QA, C1QB, C1QC, C1orf162, C1orf54, C2, C3AR1, C5AR1, C6orf62, C9orf72, C9orf78, CACUL1, CACYBP, CALM1, CALM2, CALR, CALU, CAMK2D, CAMTA1, CANX, CAP1, CAPG, CAPNS1, CAPRIN1, CAPZA1, CAPZA2, CAPZB, CASP1, CAST, CAT, CBR1, CCDC59, CCDC85B, CCDC88A, CCL18, CCL2, CCL3, CCL5, CCND2, CCR1, CCT3, CD14, CD151, CD163, CD164, CD2, CD247, CD27, CD300A, CD300LF, CD302, CD37, CD3D, CD3E, CD3G, CD4, CD40, CD44, CD48, CD52, CD53, CD59, CD63, CD68, CD69, CD7, CD74, CD81, CD83, CD84, CD86, CD9, CD93, CD96, CD99, CDC42, CDC42SE2, CDC50A, CDK12, CDK13, CDK2AP2, CDKN1A, CDKN1B, CEBPA, CEBPB, CEBPD, CELF1, CEMIP2, CEP170, CERS6, CERT1, CFD, CFL1, CFLAR, CHCHD10, CHD2, CHD4, CHIT1, CHML, CHMP1B, CHMP2A, CHMP3, CHMP4B, CHMP5, CHORDC1, CHP1, CIAO2A, CIITA, CIRBP, CKS2, CLEC12A, CLEC2B, CLEC2D, CLEC4A, CLEC5A, CLEC7A, CLIC4, CLK1, CLN8, CLTA, CLTC, CMC2, CMIP, CMTM6, CNDP2, CNIH4, CNOT6L, CNPY3, COLGALT1, COMMD6, COMMD9, COMT, CORO1A, CORO1C, COTL1, COX5B, COX6B1, COX6C, COX7B, COX8A, COXFA4L3, CPEB4, CPM, CPVL, CREBL2, CREBRF, CREG1, CREM, CRTAP, CSDE1, CSF1R, CSF2RA, CSF2RB, CSF3R, CSGALNACT2, CST3, CST7, CSTA, CSTB, CTNNA1, CTNNB1, CTNND1, CTSA, CTSB, CTSC, CTSD, CTSH, CTSL, CTSS, CTSW, CTSZ, CUTA, CUX1, CXCL16, CXCL2, CXCL3, CXCL8, CXCR4, CYB5A, CYB5R3, CYBA, CYBB, CYFIP1, CYLD, CYP27A1, CYRIA, CYRIB, CYSTM1, CYTIP, DAB2, DAPK1, DAZAP2, DBI, DBNL, DCAF7, DDAH2, DDIT4, DDX24, DDX3X, DDX5, DDX6, DENND5A, DHRS3, DHX36, DICER1, DMXL2, DNAJA1, DNAJB1, DNAJB6, DNAJB9, DNAJC1, DNASE2, DOCK4, DPH3, DPP7, DPYD, DPYSL2, DRAM1, DRAM2, DSC2, DSE, DST, DUSP1, DUSP2, DUSP23, DUSP3, DUSP4, DUSP5, DUSP6, DYNC1H1, DYNC1I2, DYNLL1, ECHS1, EEA1, EEF1A1, EEF1B2, EEF1D, EEIG2, EFHD2, EFR3A, EGR1, EGR2, EHBP1L1, EIF1, EIF3F, EIF3J, EIF4A2, EIF4E, EIF4EBP1, EIF5, ELF1, ELL2, ELOB, EMB, EMILIN2, EMP3, ENG, ENO1, EPB41L2, EPB41L3, EPC1, ERGIC1, ERO1A, ERP44, ESD, ETS1, ETS2, ETV6, EVI2B, EVL, EXOC5, EZR, F13A1, FABP5, FAM107B, FAM120A, FAM133B, FAM177A1, FAM91A1, FAR1, FAU, FBP1, FBXL5, FCER1G, FCGR1A, FCGR2A, FCGR2B, FCGR3A, FCGRT, FCHO2, FDX1, FERMT3, FEZ2, FGD4, FGFR1OP2, FGL2, FGR, FKBP15, FKBP1A, FKBP4, FLNA, FLOT1, FMNL2, FN1, FNBP1, FNBP4, FNDC3A, FNDC3B, FNIP2, FOS, FOSB, FOXO3, FPR1, FPR3, FTH1, FTL, FUCA1, FUCA2, FUOM, FUS, FYN, G0S2, G3BP2, GAA, GALNT1, GAPDH, GASK1B, GBP1, GBP5, GCA, GCC2, GCHFR, GDI2, GGNBP2, GK, GLA, GLB1, GLIPR1, GLIPR2, GLRX, GLS, GLUL, GM2A, GMFB, GNA13, GNA15, GNAI2, GNAQ, GNAS, GNB1, GNB2, GNB4, GNG2, GNG5, GNPDA1, GNPTAB, GNS, GOLGB1, GOLIM4, GPBP1, GPCPD1, GPI, GPNMB, GPR137B, GPR183, GPR65, GPX4, GRB2, GRINA, GRK3, GRN, GSAP, GSN, GSPT1, GSTO1, GSTP1, GTF2B, GTF2H5, GUSB, GYPC, GZMA, GZMB, H1-10, H2AJ, H2AX, H2AZ1, H3-3A, H3-3B, HADHA, HADHB, HAVCR2, HBEGF, HCK, HCST, HDAC2, HDLBP, HECA, HERPUD1, HEXA, HEXB, HIF1A, HINT1, HIPK3, HK1, HK2, HLA-C, HLA-DMA, HLA-DMB, HLA-DOA, HLA-DPA1, HLA-DPB1, HLA-DQA1, HLA-DQB1, HLA-DRA, HLA-DRB1, HLA-DRB5, HLA-E, HLA-F, HMGB1, HMGB2, HMGN2, HMOX1, HNMT, HNRNPA0, HNRNPA1, HNRNPA2B1, HNRNPH1, HOOK3, HOPX, HPS5, HSBP1, HSD17B11, HSD17B12, HSD17B4, HSP90AA1, HSP90AB1, HSP90B1, HSPA1A, HSPA1B, HSPA8, HSPD1, HSPE1, HSPH1, ICAM1, ICAM3, ID2, IDH1, IDI1, IDS, IER2, IER3, IFI16, IFI27, IFI30, IFI6, IFITM2, IFITM3, IFNAR1, IFNGR1, IFNGR2, IGF2R, IGSF6, IK, IKZF1, IKZF3, IL13RA1, IL17RA, IL18, IL1B, IL1RN, IL2RG, IL32, IL4I1, IL7R, INSIG1, INTS6, IPO7, IQGAP1, IRAK1, IRAK3, IRF1, IRF8, ISG20, ITGA4, ITGA5, ITGAM, ITGAV, ITGAX, ITGB2, ITM2A, ITM2B, ITPR2, ITPRIPL2, JAK1, JAML, JKAMP, JMY, JOSD1, JUN, JUNB, JUND, KANSL1, KCNMA1, KCTD12, KDELR1, KDELR2, KIAA0930, KIF1B, KLF10, KLF4, KLRB1, KMT2A, KMT2E, KRR1, KRT10, KYNU, LACTB, LAIR1, LAMP1, LAMP2, LAMTOR1, LAMTOR2, LAMTOR4, LAP3, LAPTM4A, LAPTM5, LAT2, LBH, LCK, LCP1, LDHB, LDLRAD4, LEPROT, LEPROTL1, LGALS1, LGALS3, LGALS3BP, LGALS9, LGMN, LHFPL2, LILRB1, LILRB2, LILRB3, LILRB4, LIMD2, LIMS1, LIPA, LITAF, LMO2, LPAR6, LPCAT2, LPP, LRP1, LRPAP1, LRRC25, LRRFIP1, LST1, LTA4H, LTB, LUC7L3, LY86, LY96, LYN, LYPLA1, LYSET, LYZ, M6PR, MACROH2A1, MAFB, MAFF, MAGT1, MAN1A1, MANBA, MAP2K1, MAP2K2, MAP3K1, MAP3K2, MAP3K8, MAPRE1, MARCKS, MARCO, MBP, MCEMP1, MCOLN1, MDM2, MDM4, ME2, MEF2A, MEF2C, MFSD1, MFSD12, MGAT1, MGAT4A, MGST2, MGST3, MICOS10, MICOS13, MIER1, MITF, MKNK1, MMP14, MMP19, MNDA, MOB1A, MOB3B, MORF4L1, MPEG1, MPHOSPH6, MPHOSPH8, MPP1, MRC1, MRFAP1, MRPS6, MS4A4A, MS4A6A, MS4A7, MSR1, MSRB2, MT-ATP6, MT-ATP8, MT-CO1, MT-CO2, MT-CO3, MT-CYB, MT-ND2, MT-ND4, MT-ND4L, MT-ND5, MT2A, MTCH2, MTHFD2, MTMR6, MTPN, MXD1, MXD4, MYADM, MYCBP2, MYD88, MYDGF, MYL12A, MYL12B, MYL6, MYO5A, MYO9B, MYOF, MZT2A, MZT2B, N4BP2L2, NAA20, NAA50, NAAA, NACA, NAGA, NAGK, NAIP, NAMPT, NAP1L4, NAPA, NARS1, NASP, NCEH1, NCF1, NCF2, NCF4, NCKAP1L, NCOA4, NCOR1, NCOR2, NCSTN, NDUFB1, NDUFB2, NDUFB5, NDUFB7, NDUFS2, NDUFV3, NECAP2, NECTIN2, NEK6, NENF, NFIC, NFIL3, NFKBIA, NFKBIZ, NHLRC3, NICOL1, NINJ1, NIPSNAP2, NKG7, NKTR, NLRP3, NOP10, NOP53, NOP56, NOP58, NPC1, NPC2, NPL, NPM1, NPTN, NR3C1, NRIP1, NRP1, NRP2, NSD3, NSMCE3, NTAN1, NUCB1, NUCLEOLIN, NUMB, NUP214, NUP58, NUPR1, NUS1, OAZ1, OCIAD2, ODC1, ODF2L, OGA, OGFRL1, OLR1, OPN3, OPTN, ORMDL1, OS9, OSBPL11, OSBPL1A, OSCAR, OSTM1, OTUD1, OTULINL, P2RX4, P4HA1, P4HB, PABPC4, PAK1, PAPSS1, PAPSS2, PARP1, PARVG, PAXX, PCBD1, PCBP1, PCBP2, PCM1, PCSK7, PDCD4, PDCD6IP, PDCL3, PDE4B, PDE4DIP, PDE7A, PDIA3, PDIA4, PDK4, PDLIM5, PDXK, PEA15, PECAM1, PEPD, PFDN5, PFKL, PFN1, PGAM1, PGD, PGK1, PGLS, PHACTR1, PHC2, PHF20, PHLDA1, PHPT1, PICALM, PIK3AP1, PIK3IP1, PIK3R1, PILRA, PITPNA, PKM, PLA2G7, PLAAT4, PLAU, PLAUR, PLBD1, PLD3, PLEK, PLEKHB2, PLEKHO1, PLEKHO2, PLIN2, PLIN3, PLK3, PLP2, PLSCR1, PLTP, PLXDC2, PLXNB2, PLXNC1, PLXND1, PMAIP1, PMP22, PNISR, PNN, PNPLA6, POMP, PPA1, PPFIA1, PPIF, PPM1K, PPP1R10, PPP1R12A, PPP1R15A, PPP1R15B, PPP1R2, PPP2CB, PPP2R5C, PPT1, PRCP, PRDM1, PRDM2, PRDX1, PRDX2, PRDX3, PRKAR1A, PRNP, PRPF38B, PRR13, PRRC2C, PSAP, PSIP1, PSMA4, PSMA7, PSMB9, PSMD1, PSMD7, PSME1, PSME2, PTAFR, PTBP3, PTEN, PTGS2, PTMA, PTMS, PTPN12, PTPN22, PTPN6, PTPN7, PTPRC, PTPRE, PTTG1IP, PYCARD, QKI, QSOX1, RAB10, RAB13, RAB14, RAB1A, RAB20, RAB27A, RAB31, RAB32, RAB34, RAB5C, RAB7A, RABAC1, RAC1, RAC2, RACK1, RAD21, RAD23B, RALA, RALGAPA1, RAN, RAP2A, RAP2B, RASGEF1B, RASSF3, RASSF4, RB1, RBBP6, RBM25, RBM26, RBM3, RBM39, RBM47, RBM8A, RBMS1, RBMX, RBX1, RDX, REEP3, REL, RELT, RESF1, RETN, RGCC, RGS1, RGS10, RHEB, RHOA, RHOB, RHOG, RHOH, RHOQ, RIF1, RIPK2, RMDN3, RNASE1, RNASE6, RNASET2, RNF13, RNF130, RNF144B, RNF149, RNF181, RNF19A, RNF213, RNH1, RNPEP, RNPS1, RORA, RP2, RPL10, RPL10A, RPL11, RPL12, RPL13, RPL13A, RPL14, RPL15, RPL17, RPL18, RPL18A, RPL19, RPL21, RPL22L1, RPL23A, RPL24, RPL26, RPL28, RPL29, RPL3, RPL30, RPL31, RPL32, RPL34, RPL35A, RPL36, RPL36A, RPL36AL, RPL37, RPL38, RPL4, RPL41, RPL5, RPL6, RPL7, RPL7A, RPL8, RPL9, RPLP0, RPLP1, RPLP2, RPN1, RPN2, RPS10, RPS12, RPS14, RPS15, RPS15A, RPS16, RPS18, RPS19, RPS2, RPS20, RPS21, RPS23, RPS25, RPS26, RPS27, RPS27A, RPS27L, RPS29, RPS3, RPS3A, RPS4X, RPS5, RPS6, RPS7, RPS9, RPSA, RRAGC, RRAGD, RRBP1, RREB1, RSBN1L, RSL24D1, RSRC2, RSRP1, RSU1, RTN3, RTN4, RUNX1, RUNX3, RXRA, S100A10, S100A11, S100A6, S100A8, S100A9, SAMD9, SAMHD1, SAMSN1, SAP18, SARAF, SAT1, SBDS, SCARB2, SCCPDH, SCD, SCGB3A1, SCIMP, SCP2, SCPEP1, SDC4, SDCBP, SDCCAG8, SDHD, SEC11A, SEC11C, SEC14L1, SEC22B, SEC61G, SEL1L, SELENOK, SEMA4D, SERF2, SERINC1, SERPINA1, SERPINB1, SERPINB6, SERPING1, SERTAD1, SF1, SFPQ, SFT2D1, SFT2D2, SGK1, SGK3, SH2B3, SH3BGRL, SH3BGRL3, SH3BP2, SH3BP5, SHTN1, SIGLEC1, SIL1, SIRPA, SKAP1, SKAP2, SKP1, SLAMF8, SLC11A1, SLC11A2, SLC15A3, SLC16A10, SLC16A3, SLC1A3, SLC25A19, SLC25A24, SLC25A37, SLC25A5, SLC31A1, SLC31A2, SLC38A1, SLC38A2, SLC43A2, SLC43A3, SLC44A1, SLC5A3, SLC6A6, SLC71A2, SLC7A7, SLC8A1, SLCO2B1, SLFN5, SLTM, SMCHD1, SMCO4, SMG1, SMIM30, SMS, SNAP23, SNRPB, SNU13, SNX10, SNX2, SNX27, SNX3, SNX5, SNX6, SOAT1, SOCS1, SOCS3, SOD1, SOD2, SON, SORL1, SORT1, SP100, SPART, SPATS2L, SPCS1, SPG21, SPI1, SPINT2, SPOCK2, SPP1, SPPL2A, SPRED1, SPTAN1, SPTY2D1, SQOR, SRGN, SRP19, SRRM2, SRSF10, SRSF11, SRSF2, SRSF3, SRSF5, SRSF7, SS18L2, SSR1, SSR2, SSR3, SSR4, STAB1, STAT1, STAT2, STAT3, STK17A, STK17B, STK4, STMP1, STOM, STX11, STX12, STX4, STX6, STX7, STXBP2, SUB1, SUMO3, SUN2, SWAP70, SYAP1, SYK, SYNE2, SYNGR2, SYTL3, TAF1D, TAF7, TAGAP, TALDO1, TAOK1, TBC1D10C, TBCA, TBXAS1, TCEAL4, TCEAL8, TCIRG1, TCP1, TENT5A, TENT5C, TERF2IP, TET2, TFEC, TFPT, TFRC, TGFBI, TGFBR1, TGM2, TGOLN2, THBD, THEMIS2, TIMM13, TIMM8B, TIMP1, TIMP2, TKT, TLE5, TLR2, TLR4, TM6SF1, TM9SF2, TMA7, TMBIM1, TMBIM4, TMBIM6, TMED10, TMED2, TMED5, TMED7, TMEM123, TMEM147, TMEM14C, TMEM167A, TMEM176A, TMEM176B, TMEM219, TMEM230, TMEM33, TMEM51, TMF1, TMSB10, TNFAIP2, TNFAIP3, TNFRSF1A, TNFSF12, TNFSF13B, TNRC6B, TNS3, TOMM7, TPI1, TPM3, TPM4, TPMT, TPP1, TPR, TRAF3IP3, TRAM1, TREM1, TREM2, TRIB1, TRIR, TRMT112, TRPV2, TSC22D3, TSPAN4, TSPO, TSPYL2, TSTD1, TTC14, TTYH3, TUBA1A, TUBA1B, TUBA1C, TUBA4A, TUBB, TUBB4B, TUT4, TWF2, TXN, TXNDC12, TXNIP, TXNRD1, TYMP, TYROBP, UBALD2, UBB, UBC, UBE2B, UBE2D1, UBE2D2, UBE2E1, UBE2E2, UBE2F, UBE2R2, UBE2S, UBE2W, UBL3, UCP2, UGCG, UNC93B1, UPP1, UQCC2, UQCR10, UQCR11, UQCRC1, UQCRQ, USP15, USP36, UTRN, VAMP2, VAMP3, VAMP5, VAMP8, VAPA, VASP, VAT1, VCAN, VDAC1, VEGFA, VEGFB, VIM, VKORC1, VMA21, VMP1, VPS29, VPS35, VPS37B, VPS41, VSIG4, VSIR, VTI1B, WARS1, WASHC4, WDFY1, WDR1, WSB1, XBP1, XPO1, YBX1, YBX3, YPEL3, YPEL5, YTHDC1, YTHDF3, YWHAE, YWHAG, YWHAH, ZBTB1, ZBTB20, ZC3HAV1, ZDHHC20, ZEB2, ZFAND2A, ZFAND5, ZFHX3, ZFP36, ZFP36L1, ZFP36L2, ZFYVE16, ZMIZ1, ZNF292, ZNF331, ZNF385A, ZSWIM6, ZYX

Column: mmc2.xls-Table_S7-Table_S7_1825_genes_related_to_M2_macrophagein_the_green_module_by_WGCNA
Genes (1425): AARS1, ABCA1, ABCB6, ABCG1, ABHD6, ABI3, ACER3, ACP2, ACP5, ACRBP, ACSL1, ACSL3, ACSM4, ACTR3B, ADA2, ADAM8, ADAMTS3, ADAMTSL4, ADAP2, ADD3, ADGRA3, ADGRE1, ADGRE2, ADGRE5, ADGRG1, ADIPOR1, ADORA1, ADORA3, ADPGK, ADPRH, ADPRHL1, ADTRP, AFAP1L2, AFG2B, AGBL5, AGPAT4, AGRP, AGTPBP1, AHCTF1, AHR, AHSP, AIF1, AIFM1, AKAP7, AKR1B1, AKR7A3, ALDH3A2, ALG9, ALKBH5, ALOX5, ALOX5AP, AMACR, AMPD3, ANK1, ANKEF1, ANKRD13A, ANKRD18A, ANKRD22, ANO4, ANP32A, ANPEP, ANXA1, ANXA3, ANXA5, AOAH, AP1S2, APBB1IP, APH1B, APOBEC3A, APOBEC3C, APOBR, APOC1, APOE, APOL4, AQP9, AREG, ARFIP2, ARG2, ARHGAP10, ARHGAP17, ARHGAP18, ARHGAP20, ARHGAP22, ARHGAP30, ARHGAP31, ARHGEF3, ARHGEF5, ARHGEF6, ARL11, ARL17A, ARL6IP5, ARMC12, ARMCX1, ARPC2, ARRB2, ARRDC4, ARSB, ASGR1, ATG4A, ATG4C, ATG7, ATL2, ATP10A, ATP10D, ATP1B1, ATP6V0A4, ATP6V0D1, ATP6V0D2, ATP6V1B2, ATP6V1C2, ATP6V1E2, ATP8B1, AXL, B3GALNT1, B3GALNT2, B3GNT2, B4GALNT4, BAG1, BARX1, BCAT1, BCDIN3D, BCKDHB, BCL2A1, BCL2L1, BCL7A, BCL9, BDH1, BDKRB2, BEND3, BFSP1, BHLHA15, BHLHE41, BIN2, BIRC2, BIRC7, BMP2K, BNIP2, BNIP3, BPGM, BPIFA2, BPIFB2, BRINP1, BROX, BST1, BTG4, BTK, C11orf65, C12orf42, C15orf40, C19orf38, C1QA, C1QB, C1QC, C1R, C1orf162, C1orf50, C1orf54, C21orf91, C2CD4D, C2orf15, C2orf66, C3AR1, C5AR1, C5AR2, C6orf163, C9orf72, CADM4, CALHM2, CAMKMT, CAMP, CAPG, CAPZB, CARD14, CARD16, CARD6, CARD9, CASP1, CASP10, CASP4, CASP9, CATSPER1, CATSPERG, CAV2, CBY2, CCAR1, CCBE1, CCDC87, CCDC88A, CCL13, CCL18, CCL2, CCL22, CCL23, CCL24, CCL28, CCL3, CCL7, CCL8, CCR1, CCR2, CCRL2, CD101, CD14, CD163, CD163L1, CD180, CD1D, CD209, CD274, CD300A, CD300C, CD300E, CD300LB, CD300LF, CD33, CD37, CD4, CD40, CD44, CD47, CD52, CD53, CD74, CD80, CD82, CD83, CD84, CD86, CDIN1, CEACAM21, CEACAM4, CENPP, CEP120, CEPT1, CFD, CFH, CFLAR, CGREF1, CHI3L1, CHIT1, CHL1, CHML, CHMP1B, CHRD, CHRNA5, CHST11, CHTOP, CHURC1, CIITA, CKMT1A, CKMT1B, CLASP2, CLDN16, CLEC10A, CLEC12A, CLEC2B, CLEC4D, CLEC5A, CLEC7A, CLIC2, CLIP4, CMA1, CMKLR1, CMTM1, CMTM7, CNEP1R1, CNGA1, CNMD, CNOT11, CNTLN, COG2, COG3, COLEC12, COPA, CORO1C, COTL1, CPE, CPPED1, CPVL, CR1, CREB3L4, CREBL2, CROT, CRTAP, CRYBG1, CSF1, CSF1R, CSF2RA, CSF2RB, CSF3R, CSNK2A1, CST6, CSTA, CSTF1, CSTPP1, CTBP2, CTH, CTSB, CTSC, CTSD, CTSL, CTSS, CTSZ, CTTN, CWC22, CXCR2, CXXC4, CYB561A3, CYB5R4, CYBB, CYP1A1, CYP1B1, CYP27A1, CYP7B1, CYRIA, CYSLTR1, CYTH4, DAB2, DACT2, DAPP1, DBNDD1, DBNL, DCBLD1, DCP2, DCPS, DCSTAMP, DDB1, DDO, DEGS1, DHCR7, DHDH, DHRS11, DHRS13, DHTKD1, DHX15, DLG3, DLX4, DNAJC12, DNAJC5B, DNASE2, DNASE2B, DNM3, DNMT3A, DOCK10, DOCK11, DOCK2, DOCK4, DOCK8, DOK1, DOK2, DOK3, DPAGT1, DPEP2, DPP3, DPYD, DRC5, DSC3, DSE, DUSP10, DUSP19, DUSP3, DYRK1A, ECEL1, EDC3, EEIG2, EFEMP1, EFHD2, EGR2, EGR3, EHD1, EHD4, EIF2AK1, EIF2B4, EIF4E3, ELF4, ELL, EMILIN2, EMP3, ENO3, ENTPD8, EPB41L3, EPC1, EPCAM, EPN3, EPPK1, EPRS1, ERCC3, ERICH5, ERLIN2, ESRP1, ESYT1, ETAA1, ETV4, EVI2A, EVI2B, F13A1, FAAH2, FAM114A2, FAM117B, FAM177A1, FAM3B, FAM78A, FANCF, FAR2, FAS, FASTKD5, FAT3, FBXO15, FCER1G, FCGR1A, FCGR2A, FCGR2B, FCGR2C, FCGR3A, FCGR3B, FCHO1, FCHSD2, FCN1, FERMT3, FEZ2, FFAR4, FGA, FGB, FGD2, FGF12, FGFRL1, FGG, FGL1, FGL2, FGR, FKBP15, FKBP5, FLI1, FLVCR1, FLVCR2, FMNL3, FN3K, FNBP1L, FOLR2, FOXA1, FOXP2, FPR1, FPR2, FPR3, FRAT2, FSTL4, FTL, FUOM, FURIN, FUT7, FXN, FXYD4, FXYD5, FZD3, G0S2, GAB3, GAL3ST4, GALC, GALNT16, GALNT7, GAPT, GAREM1, GAS2, GBGT1, GCA, GFPT1, GGTA1, GIMAP1, GIMAP2, GIMAP4, GIMAP5, GIMAP6, GIMAP8, GIT2, GJA3, GLDN, GLIPR1, GLIPR2, GLRX, GLS, GLTPD2, GM2A, GMCL1, GMFG, GMIP, GNA15, GNAI2, GNB4, GNG2, GNGT2, GNL2, GNPTAB, GOLGA5, GOLM1, GORASP2, GOT1, GOT2, GP9, GPAT4, GPATCH4, GPD1, GPHN, GPNMB, GPR132, GPR137B, GPR137C, GPR141, GPR158, GPR183, GPR34, GPR65, GPR68, GPR84, GPRIN2, GPSM3, GPT2, GRB2, GRHL2, GRK3, GRN, GRSF1, GRTP1, GSDMA, GSDME, GSTT2, GTF2IRD1, GYG2, GYPC, H1-0, H2BC13, HAAO, HACD4, HADHA, HAL, HAMP, HAVCR2, HBEGF, HCFC2, HCK, HCLS1, HCST, HDAC9, HDC, HEBP1, HEXB, HHEX, HIBCH, HIC2, HIVEP3, HK3, HLA-DMA, HLA-DMB, HLA-DOA, HLA-DPA1, HLA-DPB1, HLA-DQA1, HLA-DQA2, HLA-DQB1, HLA-DRA, HLA-DRB1, HLA-DRB5, HLX, HMGB3, HMGCLL1, HMGCS2, HMOX1, HNRNPA2B1, HNRNPU, HOOK1, HPS5, HPSE, HRCT1, HRH2, HS3ST2, HS3ST3B1, HSD11B1, HSD17B14, HSDL1, HSP90B1, HSPA1A, HSPA1B, HSPA5, HSPA9, HTRA4, HVCN1, IARS2, ICA1, ICAM1, ICAM2, ID1, IDS, IFFO1, IFI16, IFI27L2, IFNAR1, IFNGR1, IFT81, IGSF6, IL10RA, IL17RA, IL18, IL1A, IL1B, IL1RN, IL2, IL26, IL27RA, IL2RA, IL34, IL3RA, IL4I1, IL4R, IL7, IMPA2, ING2, INHA, INO80, INTS6, IPO9, IQGAP2, IQSEC1, IRAK3, IRF5, IRF6, IRF8, IRS2, ISYNA1, ITGA4, ITGAM, ITGAX, ITGB2, JADE1, JADE3, JAK2, JAML, JAZF1, JUNB, JUP, KAT2B, KAZALD1, KBTBD8, KCNAB2, KCNJ11, KCNJ5, KCNK13, KCNK6, KCNN4, KCTD1, KCTD17, KDF1, KDM5B, KERA, KIAA0040, KIAA0930, KIAA1549, KIAA1549L, KIAA1958, KIF1A, KLF10, KLF5, KLF6, KLHL25, KMO, KMT5B, KRT18, KRT8, KRT83, LACC1, LACTB, LAIR1, LAMP2, LAPTM4B, LAPTM5, LARGE2, LARP1B, LAT2, LCP1, LCP2, LDOC1, LETM1, LGALS3, LGALS9, LGMN, LGR4, LGSN, LHFPL2, LILRA5, LILRA6, LILRB1, LILRB2, LILRB3, LILRB4, LILRB5, LIMK1, LIPA, LIPT1, LITAF, LMAN1, LMO2, LNX1, LOXL3, LPAR5, LPAR6, LPCAT2, LPXN, LRATD1, LRCH2, LRGUK, LRRC25, LRRC70, LRRC8C, LRRK1, LSP1, LST1, LTBR, LXN, LY86, LY96, LYL1, LYN, LYRM7, LYSMD2, LYST, LYZ, LZTS3, MAEA, MAFB, MAGED1, MAMLD1, MAN1A1, MAN1C1, MAN2A1, MAN2B1, MANBA, MAP1LC3C, MAP3K21, MAP3K3, MAP3K5, MAP3K7CL, MAP7, MAP7D1, MAP7D3, MAPK1IP1L, MAPKAPK3, MARCO, MASP2, MAT2B, MATCAP2, MATK, MBNL1, MBNL3, MBP, MBTPS1, MCCC2, MCEMP1, MCHR1, MCOLN1, MCTP1, MCU, MCUB, MCUR1, MDFIC, MDGA1, ME2, MED20, MED9, MEGF10, MEMO1, MERTK, MET, METRNL, METTL14, METTL22, MEX3A, MFNG, MFSD1, MGAM, MGAT1, MGAT4A, MICB, MIER1, MILR1, MITF, MMACHC, MMP19, MMP7, MMP9, MNDA, MOB3A, MOB3B, MOB3C, MORC3, MOSPD2, MOV10L1, MPEG1, MPHOSPH10, MPP1, MRAS, MRC1, MRPS5, MS4A14, MS4A4A, MS4A6A, MS4A7, MSI2, MSMB, MSN, MSR1, MSTO1, MT1A, MT1E, MT1M, MTA3, MTM1, MTMR14, MTMR8, MTPAP, MUC5AC, MXI1, MYCN, MYD88, MYO1F, MYO1G, MYO5A, MYO9B, N4BP2L1, NAAA, NAALADL1, NABP1, NAGA, NAGK, NAPG, NARS1, NARS2, NCEH1, NCF1, NCF2, NCF4, NCKAP1L, NDUFS1, NDUFS2, NECAP2, NEDD4L, NEGR1, NEK6, NELFA, NFAM1, NFKB1, NFKBIE, NFS1, NHLRC2, NHLRC3, NINJ1, NLRC4, NLRP12, NLRP3, NOD2, NOL6, NOL7, NPC1, NPHP4, NPL, NPW, NPY1R, NR1H3, NRROS, NRSN2, NSMAF, NT5E, NTAN1, NTN4, NUCB2, NUCKS1, NUCLEOLIN, NUDT9, NUP133, NUPR1, NVL, NXPE3, OARD1, OAT, OBP2A, OBSL1, OCRL, ODC1, ODR4, OGFRL1, OLR1, OPN3, OR2B6, OSBPL11, OSBPL3, OSBPL9, OSCAR, OSM, OSTF1, OSTM1, OTUD1, OTX1, OVOL2, P2RX7, P2RY1, P2RY12, P2RY13, P2RY14, P2RY6, PABIR1, PACSIN3, PADI2, PAG1, PAIP2B, PALD1, PANK1, PAPOLA, PAPSS1, PARD3, PARG, PARS2, PARVB, PARVG, PBX3, PCDHA7, PCDHGA1, PCDHGA7, PCGF2, PCOLCE2, PCYOX1L, PDCD1LG2, PDE3A, PDE4D, PDE6G, PDHA1, PDIA3, PDIA4, PDK3, PDLIM4, PDXDC1, PEA15, PEG3, PEPD, PEX13, PEX5, PEX6, PFKFB3, PGAP2, PGBD5, PGRMC2, PHF14, PHKA1, PHLPP1, PI4K2A, PI4K2B, PIGM, PIGT, PIK3AP1, PIK3CG, PIK3R5, PIK3R6, PILRA, PIM1, PIM3, PIP4K2A, PIP4P2, PITRM1, PITX2, PKIA, PKP1, PKP3, PLA2G12A, PLA2G15, PLA2G4C, PLA2G7, PLAGL1, PLB1, PLCL2, PLEK, PLEKHA2, PLEKHG2, PLEKHO1, PLEKHO2, PLIN1, PLPP2, PLTP, PLXNC1, PNPLA6, PODXL2, POGK, POLK, POLR3E, POMK, PPARG, PPARGC1A, PPM1M, PPM1N, PPME1, PPP1R15B, PPP1R18, PPP1R3B, PPP2R1B, PPP2R2D, PRAM1, PRCP, PREX1, PRNP, PROCR, PROSER1, PROSER2, PRR36, PRR5L, PRSS36, PRXL2A, PRXL2C, PSAP, PSMA2, PSPC1, PSTPIP2, PTAFR, PTCRA, PTGER2, PTGER4, PTGS1, PTPN1, PTPN22, PTPN5, PTPN6, PTPRC, PTPRJ, PTX3, PXK, PYCARD, QKI, RAB20, RAB29, RAB32, RAB3D, RAB3IP, RAB40B, RAB42, RAB8B, RAC2, RALB, RANBP6, RAP1A, RAP1B, RAP2B, RASA3, RASD1, RASGEF1B, RASGRP3, RASGRP4, RASSF2, RASSF3, RASSF4, RBBP4, RBBP5, RBFA, RBP4, RBPMS2, RCBTB2, RDH10, RDH14, RELL1, RELT, RENBP, RETN, RGL1, RGS10, RGS18, RGS19, RGS3, RHBDF2, RHOF, RHOG, RIC1, RILPL2, RIMKLB, RIN3, RIPOR1, RIPOR3, RMP64, RNASE2, RNASE6, RNF130, RNPEP, ROBO3, RPH3AL, RPN2, RPS6KA4, RPS6KC1, RRAGD, RRAS, RRP15, RSBN1, RSPO2, RTKN, RTN1, RTN2, RTN4RL2, RUMY3, RUNDC1, S100A12, S100A3, S100A4, S100A8, S100A9, S100P, S1PR2, SAMD1, SAMD4A, SAMHD1, SAMSN1, SASH3, SBK1, SCARF1, SCIMP, SCMH1, SCNN1A, SCPEP1, SDC3, SDCBP, SDS, SEC23B, SECTM1, SELPLG, SEMA3E, SEMA5B, SERAC1, SERPINB8, SERPING1, SETDB2, SF3B1, SFXN3, SGK1, SGK3, SGTB, SH2B3, SH3BGRL, SH3BGRL3, SH3BP5L, SH3GLB1, SH3KBP1, SH3RF2, SHC1, SHISA8, SIGLEC1, SIGLEC12, SIGLEC14, SIGLEC6, SIGLEC7, SIGLEC8, SIGLEC9, SIRAL1, SIRPA, SIRPB1, SIRPB2, SIRT5, SKAP2, SLA, SLAMF8, SLC11A1, SLC15A3, SLC16A10, SLC16A14, SLC16A6, SLC19A2, SLC1A3, SLC1A5, SLC25A19, SLC25A34, SLC25A46, SLC28A3, SLC29A3, SLC29A4, SLC2A3, SLC2A9, SLC35D4, SLC36A1, SLC37A2, SLC38A6, SLC39A8, SLC43A3, SLC45A4, SLC4A3, SLC4A7, SLC6A12, SLC6A4, SLC7A2, SLC7A7, SLC8A1, SLC9A4, SLC9A6, SLC9A9, SLCO1A2, SLCO2B1, SLCO3A1, SLFN11, SLFN12, SLFN5, SLX4IP, SMAD2, SMARCA1, SMARCD2, SMKR1, SMOC1, SMPDL3A, SMURF2, SNRNP48, SNX10, SNX17, SNX2, SNX20, SNX24, SOCS3, SOWAHD, SOX12, SOX4, SPDYE6, SPI1, SPIN3, SPN, SPNS3, SPP1, SPRED1, SPTSSA, SRGN, SRMS, SRRM5, ST3GAL2, ST3GAL6, ST8SIA4, STAB1, STAC, STAC3, STAT5A, STAU2, STK10, STK17A, STMN3, STOX2, STRBP, STT3A, STX11, STX2, STX7, SUCNR1, SUSD1, SUSD6, SYK, SYT7, TACC2, TADA2A, TANGO6, TAOK3, TASL, TBC1D1, TBC1D2B, TBC1D30, TBC1D4, TBC1D9, TBL1X, TBX15, TBXAS1, TBXT, TCEA1, TCN2, TDRD12, TDRD5, TEKT5, TENM2, TENT2, TENT5A, TESC, TESK2, TFEC, TGFB1, TGFBI, TGM2, THAP2, THEM5, THEMIS2, THPO, TIAM1, TIPARP, TIPE2, TLCD1, TLDC2, TLE4, TLE6, TLR1, TLR4, TLR7, TLR8, TM2D3, TM6SF1, TM7SF2, TMED4, TMED6, TMEM106A, TMEM109, TMEM131L, TMEM140, TMEM150B, TMEM217, TMEM254, TMEM255A, TMEM273, TMEM51, TMEM71, TMEM74B, TMEM86A, TMIGD3, TMOD2, TMPRSS13, TMTC4, TNF, TNFRSF1B, TNFSF10, TNFSF12, TNFSF13B, TNFSF8, TNIK, TNIP1, TNIP3, TNK1, TNS3, TOR1AIP2, TP53AIP1, TPCN2, TPD52, TPK1, TPP1, TPSAB1, TPSB2, TPST2, TRABD2A, TRAF4, TRAF6, TRAP1, TREM2, TREML1, TRIM14, TRIM22, TRIM23, TRIM37, TRIM61, TRPM2, TRPV2, TTC39A, TTC39B, TTC39C, TTC7A, TTYH2, TUFT1, TULP3, TVP23B, TYROBP, UBAP2L, UBASH3B, UBE2E2, UBE3B, UBE3D, UBQLN4, UGGT2, UGT3A1, UNC13D, USP10, USP21, USP43, USP50, VAPA, VASH1, VAT1, VAV1, VIM, VIP, VIPAS39, VPS26C, VPS33A, VPS37A, VSIG1, VSIG4, VSIR, VWCE, WAS, WDFY2, WDR41, WEE1, WNK2, WNT10A, WNT3, WNT9B, WRNIP1, XDH, YARS1, YIPF6, YPEL2, YTHDF2, YWHAH, ZBTB10, ZBTB46, ZBTB7B, ZC4H2, ZCCHC3, ZEB2, ZFP36L2, ZFP69B, ZKSCAN3, ZMYM2, ZNF165, ZNF236, ZNF267, ZNF281, ZNF3, ZNF385A, ZNF510, ZNF526, ZNF560, ZNF671, ZNF687, ZNF80, ZNG1B, ZSCAN16, ZSCAN2, ZXDA, ZYX

Column: mmc2.xls-Table_S8-Table_S8_191_candidate_genes
Genes (191): ACER3, ACP5, ADA2, ADAMTSL4, ADIPOR1, AHR, AIF1, AKR1B1, ALOX5, ANPEP, ANXA1, ANXA5, APOC1, APOE, AQP9, ARHGAP18, ARPC2, ARRB2, AXL, BCAT1, BHLHE41, BIRC2, BTK, C1QA, C3AR1, C5AR1, CAPZB, CASP1, CCDC88A, CCL18, CCL2, CCL3, CCR1, CD14, CD163, CD4, CD40, CD44, CD52, CD74, CD86, CFLAR, CIITA, CLEC12A, CORO1C, COTL1, CRTAP, CSF1R, CSF2RA, CSF2RB, CSF3R, CSTA, CTSB, CTSC, CTSD, CTSL, CTSS, CYBB, CYP27A1, DAB2, DOCK4, DPYD, DSE, DUSP3, EGR2, EMILIN2, F13A1, FCGR1A, FCGR3A, FERMT3, FGL2, FGR, FPR1, FPR3, FTL, GCA, GLIPR1, GLRX, GLS, GNAI2, GPNMB, GRB2, GRK3, GRN, HADHA, HAVCR2, HBEGF, HCK, HLA-DPB1, HLA-DQB1, HMOX1, HNRNPA2B1, HSP90B1, HSPA1A, HSPA1B, ICAM1, IFI16, IFNAR1, IFNGR1, IL17RA, IL18, IL1B, IL1RN, IRAK3, IRF8, ITGA4, ITGAM, ITGAX, ITGB2, JUNB, KLF10, LACTB, LAMP2, LCP1, LGALS3, LGALS9, LGMN, LILRB1, LILRB2, LILRB4, LMO2, LY96, LYN, MAFB, MBP, MITF, MMP19, MPP1, MRC1, MSR1, MYD88, NCF1, NCF2, NINJ1, NLRP3, NPC1, NUCLEOLIN, NUPR1, ODC1, OLR1, PAPSS1, PDIA3, PEA15, PEPD, PLA2G7, PLEK, PLXNC1, PNPLA6, PRCP, PRNP, PTAFR, PTPN6, PTPRC, QKI, RAC2, RAP2B, RETN, RHOG, RNPEP, S100A8, S100A9, SDCBP, SERPING1, SGK1, SGK3, SH2B3, SH3BGRL, SIRPA, SLC8A1, SOCS3, SPI1, SPP1, SPRED1, SRGN, STAB1, SYK, TBXAS1, TGFBI, TGM2, TLR4, TNFSF12, TNFSF13B, TNS3, TREM2, TRPV2, TYROBP, VIM, YWHAH, ZEB2, ZFP36L2, ZYX

Column: mmc2.xls-Table_S9-Table_S9_The_results_of_multivariate_Cox_regression_analysis_to_consruct_prognostic_signature
Genes (12): ALOX5, BIRC2, CSF2RB, CTSL, DOCK4, HLA-DPB1, HNRNPA2B1, NUCLEOLIN, NUPR1, OLR1, PTPN6, TNFSF12
